Paper: PMC4945013 (part 1 of 5)
Source: Rummagene, which extracts columns of genes from supplementary tables. Genes are given as human symbols even where the study used another organism, and not in the table's order.

Column: pone.0157937.s007.xlsx-Supp_tableA_csv-Unnamed_1
Caption: with Autism Spectrum Disorders (ASD) and disorders comorbid to autism (complete list provided in **S5 Table**)  Complete list of genes involved in each disorder analyzed.(XLSX)  Click here for additional data file
Genes (46): CXCL8, RGS2, ADORA2A, RGS7, NPY5R, CAMKK2, GAD1, HTR1B, NPY, NPY2R, DRD4, COMT, OCA2, OGG1, TPH1, P2RX7, NPY1R, SLC6A3, MAP2K5, BDNF, FMN1, CTNND2, CCL2, TPH2, IL6, SLC5A4, SLC6A4, GPX1, GLO1, GRPR, P2RX4, HTR1A, SLC6A2, CSF2, GABRB1, DRD2, CREM, ACE, TMEM132D, HTR2A, GAD2, MAOA, TBXT, NPSR1, DBI, ASIC1

Column: pone.0157937.s007.xlsx-Supp_tableA_csv-Unnamed_2
Genes (547): GALR3, ADRB2, GABRA2, NPR3, RELN, NRXN1, NSF, CHRNE, UCP2, GHRH, MAGI2, TACR2, CRHR2, DOCK9, MFAP3, BCL2, TRIM32, DLGAP2, CDH2, CYP2C19, GCH1, IL1A, NRXN3, ACHE, CREM, IKBKE, NBEA, NRG2, HR, IL6, TFIP11, GRK3, SCN8A, NPY, FZD9, NIPA1, P2RX4, CHRNB4, NKX2-1, GRIN3B, DGCR6, DLG4, ABI3BP, LEPR, HTR1D, DPP6, PAPLN, ASTN2, SDK2, IL10, OCA2, TTR, SLC16A2, GABRB2, NRG1, NPSR1, PER2, OPRM1, SLC6A4, PNMT, PLCG2, CNTN1, AGT, SDK1, PER3, CRY2, AVPR2, GPC6, PICK1, SHMT2, PAH, CORT, PDXK, PLD1, CAMK1, NPS, NPY1R, PPP1R1B, LEP, GNRHR, HTR1E, TEAD1, SLC2A9, HPSE, NCS1, NDOR1, GABRE, TMEM132D, INHBA, PRODH, GRM3, CTNND2, SLC1A7, ADORA2B, HTR3C, SLC6A5, PIK3CG, RAPGEF4, PTN, ADRB1, TOMM40, ADRA2C, GTF2I, GRP, PTPRD, POMC, NEUROD1, PLCB4, CHRND, SGIP1, CALCA, NTRK1, TH, AVPR1A, CHRNB1, UBE3A, SLC18A2, PSMD9, CRHBP, TMPRSS9, CNTF, IMMP2L, P2RX7, HDAC2, PLEKHG1, DSCAM, SMOX, CALCOCO1, CNR1, LDHA, ESR2, SSTR5, SEPHS1, IDO1, MTOR, YY1, ATP10A, ADA, GABRQ, DLG2, CCK, SLC6A11, TLL1, SLC1A6, GMFB, AVPR1B, NCAM2, RGS1, GRIK4, TNFRSF1B, DGKH, GABRB3, HTR7, DAOA, ARHGAP35, GALR1, IL4, DBI, AUTS2, PDYN, SLITRK5, GRM8, GABRR2, SGCE, AKR1C1, TTC1, PRL, DLG3, GAD1, DISC1, MYO3A, CHRM1, OLIG2, VIPR1, SLC1A3, ANO2, GRIK5, SERPINA1, DLGAP4, GABRA5, GLO1, DBH, SLC6A9, TBXT, CAT, LSAMP, GABRA3, NLGN1, CHRM2, AGTR1, COMT, GNL3, GABRA6, HTR1B, PGR, HTR2B, SSTR1, NFKBIL1, TPH2, ASTN1, CCR2, IL1RN, HTR6, CREB1, TLR4, EGF, L1CAM, GLS2, FMR1, TNF, ALDH5A1, GRM2, HTR2C, IMPA2, GRIP1, RFC1, DLG1, S100A12, LMX1A, SSTR2, PENK, WWC1, SRD5A1, SST, HTR3E, NTRK3, NEUROD2, GABRG1, GCNT2, GTF2IRD1, PDE1A, NRXN2, GAD2, CARTPT, TAC3, THAP1, NTF3, DRD3, AFG3L2, PDE4B, SLC1A1, MOG, HDAC5, GYPB, IFNLR1, NPR2, EPHB2, DNAAF4, GRIK1, PRRT2, TRPV1, GDNF, PLCG1, NRCAM, HCRTR1, GRIN2B, ABCB1, TSPO, INPP1, MZB1, TMEM132E, GNB3, HTR3A, GLRB, CLINT1, SLC1A2, MAT1A, ASIC1, CNTN6, SLC5A4, ESR1, SRD5A2, TRIT1, SLC1A4, LIF, ANK3, IGF2, S100B, CCKBR, RGS2, GRIN3A, SLC18A1, ANKRD20A1, FKBP5, SLTM, ADRA2B, HCN4, CRIPT, SLITRK1, PLP1, PDE11A, IL2, GABRD, HGF, PRKCA, CALCB, GRIK2, PLCD4, GRIA4, MLH1, PLD2, MAPK3, GALM, APEX1, LHCGR, AKR1C3, ACE, GLRA2, BTBD9, SLC17A7, DTNBP1, HOMER2, IDO2, GABRB1, GRIN2A, SAT1, MT2A, ADM, NTSR2, GABRG3, CFAP410, RANGAP1, PKP1, CHRNG, GRIA2, MTR, NR3C1, PDE4D, ADH1B, DRD5, SLC6A2, RORA, BST1, CDH9, BDKRB1, CHRM5, MAOA, ALDH2, SLC6A1, GABRP, GNRH2, NOS1AP, HTT, S100A10, TAC1, SYN1, NGFR, SYNJ1, PREB, STX1A, CRY1, BRCA1, HCRTR2, SAFB, MEIS1, SLC6A3, NGF, NSUN4, SKOR1, HTR1F, CDC42, ADCY8, GRM5, HTR2A, OPRD1, SYNJ2, RGS7, CD160, SSTR4, CAMKK2, ST6GALNAC4, GABRR3, GHRHR, IL1B, NPPB, NEUROG1, NR3C2, GHRL, VEGFA, PPP3CC, GABRG2, TSC2, SHOX, ADCYAP1, KNG1, SLC6A12, GRPR, MSH2, TLR9, SLC7A4, TRHR, CNTN2, TPSG1, BDKRB2, GPER1, ADORA2A, PLCD1, VIPR2, NPY5R, APP, TRPM7, CRP, GABBR1, OXTR, OLIG1, AKAP9, LDHB, AR, GRIA3, CYP2D6, ZNF804A, FAAH, HDAC9, ADRA2A, NEUROD4, DLGAP3, DLGAP1, CHAT, IL19, DDC, GLRA3, MAP2K5, GABBR2, PALB2, GDF2, GSTT1, DRD4, SHBG, NLGN2, GHSR, HTR5A, NTRK2, CNTN3, DRD1, RFC4, LAT2, RTN4R, SSTR3, PBX1, AVP, PYY, PDE9A, SCT, C1QL1, ADRA1A, SMS, SNCA, VIP, WFS1, TOR1A, CLU, BRCA2, NOS1, MAT2A, SDC2, BMAL2, HTR3B, EFHC2, NOS3, ADRA1D, UGDH, MED12, CRHR1, NCAM1, GRIA1, GNRH1, NDUFAB1, CCL2, GSTM1, GABRA1, EREG, HTR3D, GCG, NPPA, GABRR1, HOXA1, ADORA3, OXER1, GLRA1, NKAIN2, MTHFR, OSM, KLF6, CNTFR, PMCH, CHRNB2, LYN, GRM6, PRLR, FGF2, SLC6A13, APOE, BAIAP3, ADRA1B, OPRK1, SOD2, EGFR, NPY2R, HTR4, CNTN5, NRG3, STX2, KRT8, GALR2, PAWR, PSMB6, ADCYAP1R1, PAG1, SLC17A6, NTF4, GRM7, NPR1, UCN, HOMER1, TRH, NOS2, CHRM3, KCNK2, RAPGEF3, STMN1, GRM1, GAL, BDNF, AKR1C2, ACTN2, MANEA, SHMT1, CHRNB3, TMEM98, HTR1A, OXT, TACR1, NTS, CCKAR, MEIS2, GRM4, CRH, NPPC, NRP1, GRIK3, GPHA2, MAOB, TPH1, DRD2, NTSR1, NDUFB6, DNMT1

Column: pone.0157937.s007.xlsx-Supp_tableA_csv-Unnamed_3
Genes (316): RARB, SERPINA1, MTHFR, ASTN1, TPH2, NR3C2, RETN, CHRNB3, RXRB, RXRA, GSK3B, COMT, NR3C1, SHMT1, NGF, SLC9A9, ID2, CNTN5, NTRK2, ALDH5A1, GFOD1, KIF16B, NUDT3, DBH, NOS1, KIAA0319, MAP2K5, GIT1, NXPH1, CDH13, ADCY1, SLC30A4, DCLK1, OXT, ANXA7, ALK, HTR1A, NR4A2, KCNN3, VWA8, TNF, GRM1, POMC, GABRA3, HTR4, ABCA13, RARA, PRTG, NCAN, LRRC7, ABCB1, OPRK1, CNR1, HTR6, DIRAS2, CMTM8, HCRTR1, CLOCK, CHRFAM7A, TAAR9, MACROD2, FOXO1, ASMT, ADA, DRG1, NPAS3, MTNR1A, TSC1, NLGN3, HCRT, GABRG3, STS, PRNP, ADRB2, PLEKHB1, NLRP3, SLC6A1, LEPR, ZBBX, ASTN2, NDUFAF2, DRD5, DCLK2, FGF10, CASP3, TCERG1L, ADRA1A, GDNF, PNOC, MECP2, CALY, FADS1, SLC6A4, HNMT, HES1, RARG, NGFR, ADH1B, PTGIR, ISL1, ADRB1, DLX1, SKOR1, NEUROD6, AR, CHRNB4, PON1, OPRL1, BDNF, PRKG1, GHSR, HLA-DRB1, FADS3, HTR2A, CYP2D6, AVPR1B, PRKCG, SLITRK1, DDC, NTF4, SLC2A3, PCSK5, PITX3, IL6, HCRTR2, NPSR1, UBE2H, RELN, BCL2, HTR2C, SCN8A, CSNK1E, GABRA2, CYP2A6, PRODH, LEP, TBC1D7, LMAN2L, HK1, CHRM2, NET1, FASTK, ANK3, PER1, ADRA2A, MC4R, DRD2, ZDHHC8, KALRN, ADRA2B, AGT, FMR1, CARTPT, TPH1, PNMT, TUB, GABRA5, INPP1, NDN, GRM5, MSS51, APAF1, OXTR, NTM, DOCK3, PYY, RASGRP1, IL1RN, DTNBP1, TACR1, SEMA3A, TSPAN8, GPR50, BABAM2, CTSD, LMO4, CADM2, HTR5A, SLC25A12, PRKN, GRIK3, DNAAF4, SYN3, SLC1A3, DRD3, ADRA1B, STX1A, GAD2, PER2, EGFR, BCHE, AGRP, SYT2, SYP, NRCAM, CPLX2, NSD1, NPTX2, UBE3A, MUC1, DISC1, FOXP2, ALDH2, GNPDA2, MTRR, PPP1R1B, LIN7C, BAIAP2, ADGRL3, HCN1, NLGN4X, BTBD9, MCHR1, HTR1E, CAMK2B, GABRG1, COBL, KL, DRD1, ARRB2, SLC6A14, HES6, FLNC, CBS, CNR2, FGF9, CCK, SLC1A1, RXRG, PPP3CB, STK38, FADS2, PIK3CG, SLC24A3, PPM1H, NPY2R, PPIG, GJB2, HKDC1, GRIN2A, CHRNB2, KCNJ5, ZNF804A, MAOA, GPRC5B, SORCS1, ABO, APOE, SYT1, SCG5, STIP1, FIGNL1, GRM7, GRM8, PTPRN2, ADRA2C, CADPS2, DACT1, ITGA1, OPRD1, IGF2R, LAMB1, GYPC, PPP2R2C, MEIS1, AUTS2, UBL5, SORCS3, NR2E1, NPY1R, GABRB3, HTR3B, NRG3, ST7, MTR, MC3R, DGKH, FTO, ATP6V0C, PAX5, MAOB, TSC2, SLC6A3, WNT2, CES1, SLC6A2, GSTP1, MYO5B, ALDH3A1, ACP1, NPY5R, LGALS8, SLC12A6, CASP9, NTRK3, MTNR1B, HTR1D, MTF1, NPY, DRD4, TMEM100, DCDC2, CHRM5, NTF3, GRIN2B, OPRM1, NFIL3, HTR1B, TH, ATP2B3, IMMP2L, CDK14, TRIM32, KCNIP4, GHRL, TMEM132D

Column: pone.0157937.s007.xlsx-Supp_tableA_csv-Unnamed_4
Genes (997): MAOB, CREBBP, ST8SIA2, RASD1, LAMA1, NOS1, CBS, ARX, NPY, SLC25A14, ADORA2A, LHCGR, SLC30A5, ARNT2, ESR1, XIRP1, CRKL, TEAD1, AUTS2, OR1C1, SLC25A27, DCX, HTR2B, NEUROG1, PCDHA9, SOD1, NPY1R, PSD3, LASP1, CALCRL, OCA2, PAX5, KIR2DS1, DRD2, PRODH, TBR1, DLX2, MBD3, TGM3, RERE, DDX11, DSCAM, UBE3A, FOXO1, TNF, ERBB4, NTRK3, DYDC2, ST7, GLRX3, PPT2, PSMD10, CELF6, CSNK1D, OGT, MBD4, INPP1, PSMB5, SYN2, AOC1, SUMO1, HTR1E, PIK3R2, MAPT, CEP290, CDKN1B, GLRA2, DGCR2, PIK3CA, GPD2, CXCL8, AMT, TYR, PANX1, JAKMIP1, UBE2A, COBL, NLGN1, RARB, LRP2, DAO, SPON1, NOS2, CYP3A4, ADH5, TSPAN12, ASTN1, ROBO2, LHB, VASH1, TCN2, CYP19A1, BIN1, NFIL3, MSN, NR2E1, GABRQ, SRY, CPA2, AVPR1A, DPP6, TCF7L2, GABRB3, MCPH1, FRMPD4, RYR3, PTGIR, ATRX, TNRC6B, LRRN1, POMC, CLTCL1, CYP21A2, SLC25A12, FAM43A, TSC2, NSD1, RASSF5, REEP3, PCDHA12, TM4SF20, PHF8, TRIP12, MTRR, HLA-A, ANK3, NEFL, SNRPN, GRIN1, KCNJ3, WNT2, HOXB1, UPB1, IMMP2L, KHDRBS2, PCDHA2, ADH1A, GNB1L, HSD17B2, CD44, PLAUR, PTK2, CHRM3, DCUN1D1, GRM1, HTR1A, VIPR1, DIP2A, ROBO4, ASS1, SLC6A2, PTEN, MYT1L, MACROH2A1, KCNQ5, RELN, KCNQ3, STK39, NKX2-5, WFS1, CNTN5, GSK3B, PXDN, SGSH, ITGA4, TSN, ARID1B, RARA, FAT1, DOCK4, MC3R, HTR7, SLC24A2, MT1A, SDK1, THRA, MTHFR, CLOCK, EEF1A2, GABRG3, LRRN3, DPYD, OPRM1, BTAF1, GALNT13, IGF2, AGRP, BICDL1, SEZ6L2, CEP41, CDC42BPB, KCND2, KIR3DS1, HFE, CD40LG, SH3KBP1, EMD, NDN, TOP1, KRT8, ETFB, GRIN2B, MYO9B, LRPPRC, AFF4, ITPR1, IL1RAPL1, HDAC4, PCDH15, KIAA0319L, SETD2, ZNF18, ADA, SYT17, CDH9, GCNT2, CTSG, SULT2A1, DIAPH3, BAIAP2, SLC16A7, NLGN4Y, SETDB2, DOC2A, RXRA, POGZ, CAMK4, KIT, MCM7, ALDH1A3, OTX1, ZMYND11, VEGFA, DLG2, ABCB1, DAOA, TTI2, TDO2, NR4A2, RETN, ADH1B, GRM4, MAZ, MYLIP, NGFR, PITX1, TBL1XR1, PARD3B, MKRN3, UBL7, L1CAM, PCDHA11, ZBTB20, PDE1C, HES6, CASP9, MC4R, MBD6, GSTM1, THBS1, AVP, ACY1, ZBBX, CUX2, EIF4EBP2, SPAST, HTR5A, ATP2B2, GTF2I, HSD17B4, GABRA1, SLC38A10, KCTD13, IGF1, SLC29A4, TAF1L, MTNR1A, RB1CC1, IFI16, MTR, CSRNP3, EHMT1, DYRK1A, MSR1, GABRA4, DLG4, SCN2A, FAM135B, KCNK9, ST6GALNAC4, TRPV1, AFF2, MBP, NRXN3, FOLR2, NEDD4, DEAF1, PCDHA3, TBL1X, ZBTB16, VPS13B, SRC, GABRD, HSD11B1, UBR7, DAGLA, PAFAH1B1, ZNF385B, TSPO, APOE, PIK3R1, CSDE1, FBXO40, HCRTR1, NDUFB6, LRRC1, EIF1AY, DLG3, GRIK3, CSMD1, GATA2, PANX2, HTR2C, GRM7, BRD2, CLSTN3, NSF, GSN, DPP10, PTGS2, AVPR1B, HTR6, VIL1, PTPRC, ADNP, TFPI, CDH8, ZNF827, DOCK3, CMIP, YEATS2, AGRN, GRM5, TRIM32, HIRIP3, LEPR, SLITRK5, EXOC6B, SLC6A3, CDKL5, EN2, LIN7B, EPC2, DDX53, NF1, PER2, PEX7, TUB, HTR3B, FMN1, KPTN, GPC6, SHH, FGFBP3, PPIG, NEXMIF, SCN7A, DIPK2A, GRIA3, TLK2, MAP2K2, RHOXF1, NXPH1, PCDH9, NPAS2, NIPBL, ARHGEF7, ATXN1, CALM1, VLDLR, APBA2, MAPK8IP2, DLX6, ASMT, MAOA, AGTR2, UBE2H, AGBL4, LAMB4, STXBP5, FMNL2, MTNR1B, BCKDK, LRRC7, EP400, LHFPL3, NCKAP5L, HLA-DRB1, RASGRP1, FCER2, HES1, CYP11A1, HCFC1, FGD1, PTPRT, PCDH10, ING3, FLT1, CNTN3, PCDHA7, STK38, SRD5A1, SETDB1, GABRA6, DRD3, PRLR, P2RX4, PCDHA13, PHF2, WNT1, ADH6, SCFD2, F13A1, RBFOX1, GRIP1, GAD1, SHANK1, NCKAP5, GRID1, CASP3, FABP5, CHD7, RAF1, PRL, DTNBP1, PCDHA4, MTX2, GHRL, GPR139, OPRD1, CRP, NTNG1, KIR2DS4, ANKRD11, SND1, PTPRB, TPH1, MARK1, IL2, GABBR2, STXBP1, COL11A1, NHLRC1, NTRK1, PTCHD1, SLC22A15, GSTP1, PYY, CAMK2B, HOMER1, UBR5, ABCA13, CYP1A1, HUWE1, RPP25, PTPN5, OMG, ABAT, TPH2, RORA, DNER, VWA8, NLGN2, RAB19, SHANK2, HRAS, SLC13A1, MED13L, IPO8, APP, POMGNT1, TMEM185A, MUC1, CDKL4, GHSR, CYFIP1, MYH4, KCNJ2, RGS7, ARC, MYO1A, NLGN4X, MBD5, GUCY1A2, ZNF8, LSG1, NRAS, MYO16, SCN8A, LEP, KDM5C, DRG1, USP18, PAX6, AR, RIMS1, TCF4, KMT2C, CADPS2, SLC35A3, SFT2D1, ENO2, APC, DNM1, VGF, DST, TOP3B, CAMSAP2, SRD5A2, EPHA6, KANK1, PLCD1, MRTFB, NGF, CHST5, GIGYF1, RPL10, CD38, GRM8, GRID2, PCDHA6, GPX1, ITGB3, PCDHAC2, HTR1B, GAN, HMGN1, NTRK2, RARG, DNAAF4, RXRG, RPS6KA3, MEF2C, PRKN, TGFB1, KCNN3, XIRP2, CAPRIN2, CCDC148, SLC25A13, RS1, PTS, ZNF804A, AP1S2, NTF4, SLC6A1, OPRL1, BRCA2, C4B, RAPGEF4, COQ5, WNK3, KMO, EGR2, PNOC, MAGED1, KMT5B, HSD17B10, DYDC1, SCG5, TMEM100, STS, MYO1D, DRD1, CGA, TPO, CYP7A1, BCL11A, DLGAP3, CTTNBP2, RAB11FIP5, DNM1L, UPF2, PDE4B, MTF1, SPR, MAPK3, CAPRIN1, RFC1, CYP2D6, ASH1L, AGAP1, STX1A, SLC4A10, ATP6V0C, PIK3CG, CTNNB1, PAH, PCDHA8, DRD5, BBS4, TRIO, TAS2R1, HDAC6, HOXD12, YWHAB, SLC12A6, TAF1C, SOX5, JARID2, FABP7, C12orf57, IL6, CX3CR1, HOXD11, SYT3, EPHB6, PDE4A, MECP2, SHMT1, NDEL1, FABP3, NRP2, ERG, DMD, HTR4, ZNF517, NRCAM, TAOK2, USP9Y, GALNT14, SERPINA1, GABRA5, PECR, NRG1, HTR1D, ALDH5A1, TRPM1, POU6F2, FAN1, ADSL, FGA, HERC2, FOXP2, EGF, KDM6B, CHD2, SMG6, SMO, FOSB, DAPP1, TCF20, HTR2A, SYN3, GPR37, PCDH19, GMPR, NCKAP1, GLO1, TNIP2, ADORA3, GRIK2, KCNT1, EFR3A, ASIC2, YWHAE, CIB2, SAE1, ZNF407, KMT2E, LAMC3, SHBG, ABCA7, TBC1D5, HGF, ATP10A, COP1, ATG7, RAI1, FYN, DBH, ITGB7, CADM1, TSPAN7, SLC1A1, HR, MAGEL2, NTF3, MACROD2, PRSS38, ROBO1, DHCR7, SLC16A3, PCDH8, CHD8, FBXO33, DUSP22, ZNF713, SLC1A3, ARHGAP24, CPLX2, GABRA3, DRD4, SLIT3, NELL1, IL5, TAC1, ASTN2, SYNE1, PTGER3, GATM, PTPRN2, SORCS3, ADCY1, ASPA, CAMTA1, MAP2, TERB2, COMT, LRP8, POT1, NIPA2, CNR2, ASXL3, PTPRZ1, PCDHA5, BHMT, ADCY5, ADARB1, GFAP, GAP43, ADRB2, EPS8, ARHGAP15, XPO1, CARTPT, SLC9A9, DEPDC5, DCTN5, ANXA1, ADRA1B, BDNF, CCL2, EP300, RAB39B, DISC1, CC2D1A, FAM120C, TRAPPC9, PLN, PCDHAC1, CELF4, OXT, FEZF1, ADH1C, HLA-B, AGMO, SATB2, SYN1, FHIT, CCK, DGCR6, UBE3B, HTR3C, YTHDC2, ADH7, OPHN1, TUBGCP5, RIMS3, GAS2, APH1A, RNPS1, PDZK1, BRAF, TET1, HOXA1, TSC1, ALOX5AP, SYAP1, PLD5, SLC6A8, CACNB2, TTN, POR, FMR1, SLC19A1, PTPN11, MAP3K14, MFSD6, SLC25A24, CUL3, CHRNB3, CYP11B1, TBXT, SUCLG2, NSMCE3, VIP, AHI1, NR3C2, WDFY3, INSIG1, QDPR, NFIA, HOXD13, ARHGAP11B, NRXN2, PRICKLE2, PCDHA10, CDK5, MIB1, KIAA1586, GABRG1, APAF1, MAP2K1, HS3ST5, FASTK, DAB1, AADAT, CYP17A1, NDUFA5, CIMAP1D, OPRK1, NCOA5, EML1, SETD5, DOCK10, EXT1, GCHFR, UBE3C, SBF1, TOMM20, HSD17B3, SLC9A6, ADRA2A, IL4, PCDHGA11, ADH4, ANK2, DCLK2, CCL5, CDH11, NPY2R, NLGN3, WAC, PPP4C, SNTG2, SCN1A, ALDOA, TBX1, HEPACAM, PRICKLE1, CTCF, CNTN4, TRIM33, CNR1, UPP2, TBC1D7, PLCB1, XPC, PRKCB, GABRA2, MCHR1, CDH22, ATXN7, IQSEC2, KDM5B, USP9X, DMPK, PER1, NPTX2, RPS6KA2, PCBD1, UBL5, ROBO3, PDZD4, PRKD1, TSPOAP1, PRUNE2, BCL2, NPY5R, LZTS2, SETBP1, PPFIA1, MAPK1, ZSWIM5, KCNQ2, DLGAP2, HTR3A, RBMS3, TBL1Y, KCNJ10, LAMB1, FOXP1, KCNMA1, ICA1, RBM8A, SLC6A14, TH, FER, CDH10, EPHB2, ADAMTS18, FOLH1, UPF3B, GCH1, HCRTR2, KLC2, DRP2, PPP1R3F, ADK, NOS1AP, GABRB1, KIR2DS5, DDC, CECR2, GPHN, SERPINE1, CYP1B1, CD99L2, PITX3, LRFN5, CDK14, SLC39A11, ALDH3A1, LMX1B, GRIN2A, CRK, SLC30A4, ESRRB, TMLHE, UBA6, HNRNPH2, NOSTRIN, SEMA5A, SDC2, GOLM2, AMPD1, FSHB, DAPK1, MCC, PPP1R1B, MOG, MBD1, SCP2, IL1RAPL2, FIGNL1, RXRB, KIF5C, GRPR, DOLK, NIPA1, SORCS1, FRK, JMJD1C, OXTR, SYNGAP1, IL1R2, HCN1, GAD2, IL10, SLC6A4, DLX1, PON1, CSNK1E, EIF4E, MED12, FEZF2, PINX1, CNTN6, TRPC6, INS, FBXO15, CHRM5, MET, ATRNL1, SHANK3, FOXG1, ESR2, OSBPL6, NLRP3, CA6, RAC1, CHMP2B, IL1RN, MDGA2, YWHAZ, CASK, HCRT, CXCR3, HYDIN, SLC7A5, NBEA, TMEM231, NRXN1, SGSM3, PCDHA1, SNX19

Column: pone.0157937.s007.xlsx-Supp_tableA_csv-Unnamed_5
Genes (1224): SLC15A4, FCN3, RNF5, TRB, IER3, SERPINB2, SMURF1, CD247, POLR1G, DAXX, MACO1, IL7, IL36B, HMGCS2, TSBP1, MYO9B, ITPKB, LCE3C, LRRC74A, DPP4, IRF6, GBP1, ARL15, NFKB1, ZEB1, SLCO1C1, DDR1, TAPBPL, CD24, MICB, CDK6, TGFBR1, HTRA1, MSRA, SOS1, SLC22A2, TNFRSF11B, TRAF6, GLDC, CD244, TNFSF12, FAS, LRRC20, PFDN6, RING1, PBX2, TRAF5, BRD2, IL6ST, IL36RN, EPHX1, CD101, RGL2, TMEM187, EMCN, DPYD, NOS2, RBM17, ABCC2, ITGAX, PYHIN1, PTN, OR2J2, SCHIP1, ACADS, CCND2, SMOC2, F5, MMP12, CHI3L1, MAOA, FLI1, PSMB9, GTF2H4, BTLA, JUN, EBF1, COL9A2, BMP8A, ICAM4, PPIA, CD40LG, PTPN22, KLRD1, VAMP1, TPH2, CDK9, IL23R, ATP5IF1, FCGR3A, METTL9, MOK, EHMT2, RAF1, IL1R2, ITGA1, HJV, IL18, DHFR, RAB4A, TBX21, IL6, GABRB3, PPP1R12B, PALB2, RASGRP1, NR2F2, CBS, CFHR3, HTR1A, IRF2, IFNG, CIITA, SLC6A4, DBP, KIR3DS1, IL15, TCF19, ANK1, SH2D2A, MASP1, DRD3, GHSR, UGT1A1, COMMD1, CFHR4, SLC22A4, CNTN5, SOD2, LSM2, ZAP70, NKIRAS1, IL9R, CD27, ACP1, TNFRSF4, SELL, IRAK1BP1, PRKN, RAB27A, HLA-A, MTR, TLR5, PRORP, MBL2, SELP, CUTA, SLC26A2, PSMB8, OPRM1, PLD4, GZMB, PRR3, DRAM1, SLC6A3, TNFRSF10A, MLN, AFF1, ERBB3, SNTB1, IL17F, RAG1, CCL26, UGT2B17, SPTB, IKBKE, GPSM3, ANTXR2, KIAA0319, RIPK1, PPP2CA, KIFC1, PCSK6, HLA-DQB2, MAVS, SOCS1, TGM6, DNMT1, NLRP3, ICAM2, LCK, RETN, PTPN2, B3GALT4, UGT1A7, UBA1, CCL7, HLA-DMB, PKN1, BLTP1, HLA-F, IL2RB, LMAN1, FAM177A1, SLC25A40, FOXO1, IFI16, IFNGR1, CALCR, KLF12, CX3CR1, CD38, MBD4, IFNGR2, CD209, ATF6B, IFNK, HSPA2, UCP2, CADPS, CLEC4A, RAVER2, GNB3, LCE3B, OPN1LW, GTF2I, ATIC, STAT5A, C1QB, CCR5, CD2, CNBP, KIR2DS3, EMSY, MICA, LILRA2, FCGR3B, MYO18B, MST1, MAN2A1, TSHR, FYB1, ZPBP2, TGFB1, XDH, KLRK1, GYPB, MMP3, TIMELESS, GC, OR2B3, NOD1, HTR2A, BANK1, HGF, TNFRSF1B, PLAUR, GYPC, TREX2, OLIG3, PPT2, HLA-DPA1, LGALS2, IL37, LYRM4, ICAM5, CD44, ICOSLG, ANPEP, FLNB, GSX2, LY6G6C, IL11RA, HLA-DRA, IRF7, IFNLR1, TRADD, AIM2, GSTM4, IL12B, TPMT, EGFL8, PRKRA, PSD3, COMT, CSMD1, MAS1L, M1AP, HAS2, MUC19, SALL1, OAS3, CD276, OAS1, AGT, ZNF365, CLEC6A, PON3, ZFAT, LBH, IGK, ORAI1, KDR, RXRB, AGTR1, PTPN13, CYP1A1, FBN1, SFTPB, VAV1, BAG6, DDAH2, ITGB1, CD86, ORMDL3, ELP1, NPSR1, ITGA2B, CRH, CD3G, ADRA1A, TBX1, CCR2, PPARG, FOXP3, CCL3, MYT1L, UBD, NCR3, PRRC2A, CBLN2, CUL1, NMT2, CCL2, IL13RA2, PRKCQ, VARS1, ITGB3, ATG16L1, HLA-DOA, SLCO1B1, IRF1, SPARC, DEFB1, IL13, NKAPL, OR2W1, SLC19A1, PSMD7, PPARGC1B, SFTA2, ZBTB20, MYO3A, CDKAL1, SLC5A11, CD70, NPHS2, RFC1, ABHD16A, NFAT5, XXYLT1, TNFSF11, WHR1, AVPR2, GP1BA, LRP5, OSMR, TNFSF13B, IMPDH2, TBL1XR1, IFIH1, PDE2A, ITGA4, MIA3, APOE, IL1R1, UTS2, PADI4, IL36A, APOM, HSP90AB1, NQO2, IRF8, CD8B, MTRR, GP6, OS9, CDKN2A, ZFP57, ITGAM, FLG, PSRC1, HAND1, TAX1BP1, CD8A, CYP39A1, MYD88, FLT1, IRF3, KIR3DL1, TAGAP, MKNK1, FTH1, ADAD1, IL4R, IL22, EIF2AK2, MDC1, RPS18, IGF1R, ITPA, TET3, LDLR, STAT6, MAP3K14, MNDA, CYP1A2, MERTK, XRCC1, CYP3A5, CFH, ADIPOQ, TAP1, MRPS18B, APOH, RAD52, MTHFD1, PPP1R11, CFHR5, CAV2, VDR, HLA-E, ABCC1, FKBP4, IL1A, CD4, PARP1, SOD1, NDST3, CD99, VKORC1, ST8SIA4, HCFC1, ABCG2, ITGB2, GDF15, C1QC, HTR3A, TRIM10, CHST11, TNFRSF17, FGB, DKK1, FLOT1, DEFB4A, TNFRSF13B, IL23A, PSORS1C1, NFATC3, PADI2, AGPAT1, PTPRM, PTGES, CYP2C19, NKX2-3, CAV1, MBP, TRAF1, MSX2, ANXA5, ABCB1, ESR1, TRIM40, LST1, ICOS, NPM1, NCF2, NFKBIL1, CCL1, TF, BCL2, FOXJ1, CCN2, EYA4, CCND3, ATP6V1G2, HSPA1L, CR2, NHLH2, MAP2K6, POLR1H, MMEL1, KIR2DS1, TAPBP, CYP2E1, TLR3, CYP2D6, HSD17B8, VILL, FGF9, TNFRSF11A, APOBEC3G, LAMA1, LILRB1, SCUBE1, PSMA6, TRAF3IP2, CASP12, NKX2-5, KIR2DL4, HIPK1, KIR2DS5, TAP2, BCL2A1, IL2, CD69, VARS2, ALDH2, TSC22D1, HTR3B, RGS1, GSR, CXCR3, CCL13, CYP2C8, TACR1, HSPA1B, TLR7, ATAT1, VWA7, GRB10, IDO1, MMP9, ZDHHC1, PRF1, ADAM17, ACAN, RSRP1, ZPR1, RPS6KA4, ABCA7, HIF1A, IL7R, ATG5, FADD, CLEC1B, VSIG2, CD14, CCR6, KIR3DL2, UBE2L3, CDHR5, JMJD1C, GRB2, TTPA, F13A1, LAIR2, CCR3, PTEN, HCK, MTHFR, GRIA4, SAPCD1, IL10RA, PECAM1, TNFRSF14, HLA-C, TNFSF10, STAT1, ABLIM1, GPANK1, KIR2DL5A, CCL14, FER, TANK, FCRL3, CDK5RAP2, TREH, TRIM27, OR2J3, FCAMR, TLR9, ADA, EDNRA, MAFB, MUC5B, FCAR, CD274, GABPA, CBLB, IRAK1, GIMAP5, SH2D1A, CAT, APCS, STK17A, PXK, FGG, ZFP36, IL4, CCL20, MDM2, TIMP2, TRIM39, ITGAL, TNXB, TNFRSF13C, VPREB1, TNFSF13, SAA1, SYK, LEMD2, GAS6, TIMMDC1, IL1RN, ST8SIA2, MAPK13, FBXO38, RUNX3, MAP3K7, POFUT2, EXOC5, INS, OR11A1, EIF5B, NDUFAB1, F2, RNF39, FAM135A, CSNK2B, GNL1, CXCR2, HAVCR2, CARD8, COTL1, GTF2IRD1, CDC37, PLPP3, ATXN2, CCL11, IL36G, NRM, ARHGAP4, MTNR1A, KIR2DS2, WFDC1, FRS2, ITGA2, PPP1R10, GSTM1, CCL3L1, POU5F1, PTGER4, TIRAP, OAZ1, UNC13D, PDGFRA, GAB1, AMPD1, A2M, CCNT2, CNR1, ERC2, LRRK2, CCND1, MUC21, SPTA1, MAP2K3, MMP2, PHF1, CDKN2B, DGKQ, CDKN1A, NQO1, ICA1, IRF5, PLAU, SPRED2, PDZD2, FCGR2B, HAPLN1, CXCL8, MACIR, PRKCH, CRP, PTPRT, KIF21B, COL11A2, IRGM, PTPN6, CD83, TBXT, FMR1, PGR, ARID5B, ACTN3, MMP13, GATA3, EDIL3, DHODH, PSMG2, NFKBIA, NELL1, BACH2, PDCD1LG2, SELE, MPG, C1QBP, IRAK3, HLA-DMA, TSPAN8, RGS6, IL21, C3, CD40, CD84, JAM2, OR5V1, ZNF77, APOC1, PLAT, ABCF1, PPP1R9A, SIGLECL1, TRIM15, NLRC4, TYK2, PHRF1, CFB, EDNRB, IL12A, SPAG16, IL17RA, ANO3, TNIP2, EIF2S3, ICAM3, ARHGEF3, HLA-DRB5, SLC39A7, NDUFS4, OR12D3, LILRB4, PIP4K2C, CD58, NRXN3, DHX16, RGS4, DIAPH3, ZC3HC1, APOL1, KREMEN1, IRF4, HFE, ANKRD55, TLR10, TMEM39A, C5, SLC44A4, B3GNT2, KIR2DS4, RARRES2, TXNDC5, TYMS, TNFSF4, VAV3, ETS1, COL15A1, WDFY4, IKZF1, C6orf15, IL18RAP, SIAE, RELB, CCL8, ITLN1, INAVA, ADRB2, NOS3, RASGRP3, FCN2, AR, DRD4, SERPINE1, UQCC2, AGFG1, ANO6, INHBC, CYP19A1, MAL, C1R, GCKR, SLC22A5, GPR132, FCRL4, SLC11A1, IL27, PRLR, CARD9, IL21R, BTNL2, HSPD1, MAPKAPK2, CD80, CYP20A1, GGH, ACE, RSBN1, SH2B3, IFNB1, SOCS3, KLRC1, RPP21, JMY, COL6A1, ZNF300, OR2H2, MCCD1, C6orf47, MUCL3, BDNF, PRKCB, C1QA, C4A, CTLA4, IL13RA1, ATG7, MYH9, CCNDBP1, XKR6, OR12D2, YBX1, IP6K3, SOST, AGER, SKIC2, IL5, MTMR3, MPO, NOD2, ERCC2, RUNX1, LPP, IL1B, LTA, PDCD1, IRAK4, WDR46, HMOX1, PLCL1, FAM78B, PIBF1, GPR137B, FAM167A, IL10, SAMHD1, C9orf72, TGFB2, CTDP1, GSTT1, LGALS3, TGFB1I1, ANKRD1, EIF4H, NFKB2, IL16, SUMO4, KIR3DL3, PON1, TAB1, NR3C1, HLA-DRB3, THY1, HLA-DPB1, OGG1, PAX2, C7, JAZF1, HTT, RDX, KLHDC1, ICAM1, CLEC4E, ANGPT1, B2M, PIK3CG, IL2RA, IGF1, LILRA3, ERAP2, LY6G5B, IL12RB2, IL17A, GCH1, MPIG6B, ANXA3, SIRT1, MS4A1, MIF, NBN, PTTG1, GYPA, CLEC16A, LCP2, TNFRSF1A, MAPK14, CDSN, ASPN, DDX39B, BAK1, GBP6, CCR7, CFHR2, NFATC1, TNPO3, ACVRL1, FCN1, CCL5, TLR2, CSF2, KIR2DL1, MMP1, FASLG, FCER1A, CHRM3, KIF5A, MTNR1B, CCL21, KIR2DL2, SLC22A23, EVI5L, TLR1, TIMP1, TRIM5, EDN1, STAT3, RBPJ, DDX6, BMPR2, TAB2, IL19, PSORS1C2, NFATC2, TCF7L2, DUSP1, KLRC2, HLA-DRB4, KIR2DL5B, CLEC12A, ACTN4, IL10RB, LPAR1, PLCL2, XRCC4, ELF1, LY6G6F, CD46, SOD3, AICDA, CFHR1, RENBP, HLA-DQA1, NFE2L2, APOO, AFF3, OR14J1, IMPDH1, FOXO3, IKZF3, SMAD3, PPM1H, RAD51B, LYN, SLC7A7, TP53, GIN1, GABBR1, FCGR2C, ANKH, PTPRC, MAP3K1, CEP72, SLAMF7, STAT2, HLA-B, FPGS, HSPA1A, ITGB4, ZNF391, OAS2, IL3, TLR8, EGFR, TNF, KIR2DL3, RAMP2, TAAR1, NFATC4, CCHCR1, CXCL10, SERPING1, C2, HLA-DRB1, JAK2, CXCR1, IL6R, NOTCH4, CMTM4, COG6, IL20, SOX5, PHIP, CASP7, VAV2, CYBA, SYNGAP1, ZFAND6, XRCC3, C4B, TUBB, TIMD4, NFKBIB, CASP1, RTKN2, VCAM1, ESR2, HLA-DOB, C2CD4B, PRRT1, TTC7A, CD226, PTPN11, SHBG, FOLH1, ZBTB22, TLR6, RHOB, UNG, EGR2, TGFB3, CSK, PLCG1, ITPR3, FOXJ3, FYN, TRIM31, VPS52, LIG4, ZNF311, ERAP1, CR1L, RO60, NEU1, LEP, GSDMB, IKBKB, LTB, ABO, NELFE, IL12RB1, TNIP1, PIK3C3, HAVCR1, TNFRSF18, CD22, TRHDE, TGFBR2, SLAMF1, SFTPD, HLA-G, GSTP1, AIF1, IL33, ABCC3, SLC20A2, CR1, KLK1, NLRP1, TRIM72, CYP11B2, MTREX, PUS10, CCNT1, AHR, SCN9A, MEFV, CYP2B6, PRDM1, MECP2, ADRB1, LY9, HSP90AA1, MMP7, PSTPIP1, DNMT3B, ITGAV, NTNG1, ARHGAP45, HLA-DQB1, FCGR2A, STAT4, ADAMTS7, ARHGAP26, FCRL5, LUM, ADRB3, SIGIRR, SHMT1, TIMP4, GPX1, IL24, ZGPAT, OR2H1, PPP1R18, ANKS1A, AIRE, ARAP1, CDKN1B, SCGB1A1, HHAT, XIAP, TGFBR3, TLR4, NFKBIE, MMP14, HLA-DQA2, MDGA2, GAB2, NOS1, PTGS2, CTSH, VEGFA, XPO1, EZR, FEN1, EPB41, APOL3, TDRD9, TRIM21, ADORA2A, TRIM26, HPRT1, PDE3A, IL33R, TNFRSF6B, NKIRAS2, CD28, CYP2C9, L1CAM, HRH4, RABGAP1L, APOB, RBMS3, FCGRT, CNMD, DCTN5, EXOC4, LRRC18, MFGE8, FKBPL, ZBTB9, RELA, BCHE, KIT, CASP8, HCLS1, IL38, TNFSF15, VTCN1, PHLDB1, UGT2B7, CXCL12, VIPR1, ALPL, BLK, CARD11, ENG, PEX5L, CD36, LAMC1, PRL, SLC46A1, TNFAIP1, ENOSF1, ITSN2, TNFAIP3, REL, NREP, KDM5A, MOB3B, CDH13, RPS6KA5, MASP2, CD109, CD19, CHUK, FOLR1, AARD, TBKBP1, LTBR, LIF, PMS2, CYP4F2, GP2, C1GALT1, ABCC4, CNOT3, CYP21A2, GHRL, CYP17A1, ADORA3, CFTR, MSH5, P2RX7, CALCRL, ADAMTS12, CXCR5, FSTL1, MOG, TREX1, RIPK2, SPP1, BSN, UBASH3A, SCNN1A, RNPEPL1, PLB1, NCF1, LY6G5C, LAT, CDK7, CLIC1, CHD6, BLTP3A

Column: pone.0157937.s007.xlsx-Supp_tableA_csv-Unnamed_6
Genes (918): HCN4, NPR3, HTR1D, NEUROD2, EGFR, NDEL1, GLO1, KLHDC1, NOTCH4, NGFR, THSD7A, HSP90B1, SYT1, CAMKK2, PIK3CG, SP4, CHRNB4, NUMB, HLA-B, DDIT3, PLCD4, TSC1, TMCO1, ADCY8, MMP9, M1AP, GRIK3, SLC1A3, POFUT2, NDUFS7, NOS2, GCLM, NSMCE2, GRM4, POLG, GNB3, MYO18B, CDH7, DRG1, IL4, DOK5, CNTN5, ADRA1B, RGS5, IMPA1, CHRFAM7A, MAPK8IP2, GABRG3, OCA2, TM4SF19, TAF3, GRM8, ASCL1, RANGAP1, NRCAM, CALCB, CPLX2, INPP5B, WNT7A, DCTN5, SLTM, ENDOV, FAM43A, MLC1, SOD2, IL1RN, GNRH2, TUBA1A, RAB2A, NRXN1, CAMK2B, ADRB1, ATP1A3, PRL, PLA2G2D, CLOCK, TAC3, MTHFR, CHRNE, ABCA13, SEMA3D, NCOA2, HMGXB4, TUB, ITIH4, ZNF385D, CDK14, DAOA, KCNJ11, TFAP2B, TENM4, NSD1, HLA-DQB1, FGFR2, APOE, APOD, PER1, NEUROD1, GNRHR, SLC22A6, ADAD1, ZBED4, GSTT1, HTR1E, DYNC2I1, GAD1, CHRNG, SIRT1, NLGN2, PCLO, CRH, SDC2, CHRNB3, MARK1, PAH, AKTIP, OLIG3, ATF5, PMCH, SLITRK1, PAK5, TNNI3K, CALCA, HTR1A, SYN3, EGR3, OPRD1, ASMT, CLINT1, MAGI2, SLC39A3, NSF, SHANK2, ROR1, SLC6A3, CCK, NOS3, CACNB2, GRK3, CMTM8, PLEKHA5, LYN, NCKAP5, GRM2, CHMP1B, ANK2, NEK4, VAMP7, SSTR3, GABRA2, ITGA9, GSK3B, DCLK1, CIT, PC, SLC39A8, BSN, MUC1, UCN, CYP2D6, CHL1, PCDHA1, GNRH1, MDGA1, AKAP9, MAB21L1, CCR6, AVPR1A, PIK3C3, SYNE1, NPTX1, SLC12A6, SYN2, ACAP2, SLC6A12, SDCCAG8, SLC1A1, ADM, PROKR2, TEAD1, PPP1R2, HLA-G, GRIA2, NCALD, GFAP, CRHBP, CSMD1, SLC1A4, CARTPT, EPHA5, AGTR1, AKR1C4, HKDC1, ADCY3, ITIH1, NET1, SLC24A3, FBXL3, GABRB2, TNK2, PBRM1, NQO1, ACSM1, GPR50, GLRA2, ABCB4, SRR, PLA2G4A, HTR5A, DGKI, ABLIM1, ATXN1, OXTR, NDUFB6, PLCE1, BHLHE40, PLEKHB1, C9orf72, RTN4, CCDC91, PDYN, CFH, FZD3, GABRR3, MGAT4A, ST3GAL1, RARB, SLC15A1, SSTR2, MEGF10, CDH13, UBXN7, DLGAP4, SYNGR1, TSPO, ZNF536, GABRA1, CRHR2, NT5DC1, GABRA5, BCL11A, MMP3, PAWR, GSTZ1, NCAM1, SHMT1, TAAR6, ERBB4, CHRM2, GRIP1, DRD5, LHCGR, NTRK2, SRD5A2, SLC18A1, DRP2, KCNIP4, TDO2, GABRD, TLR4, GDF2, DPP10, APOB, GALR2, SLC6A4, IFNG, SLC38A1, PTGIR, RGS4, GABRB1, ESR1, GLRA3, HTR2B, LIF, BHLHE41, PRR5, GRP, PRKCA, STX1A, DPP6, NRXN3, OSM, AGT, GABRB3, DOCK9, GSTM1, NPY5R, GNG2, DRD4, NDE1, GABRA6, GRM6, CAT, NTF3, FYTTD1, PDE4B, PRNP, IL6, P2RX4, YWHAE, CNTFR, RNPEPL1, TP53, CRP, CNR2, PDLIM5, GALR3, TSC2, ACHE, VAPA, NPAS3, DIO2, TRHR, XXYLT1, PLD2, GPR78, ADAM10, ADCYAP1, SP8, HYPK, PTGFR, DGCR6, GMFB, MCHR1, MMP10, GABRA4, NEUROD6, GABRG2, RUBCN, CRY1, CPLX1, FAT4, PREP, ADCYAP1R1, CLEC1B, SNCA, OPRK1, TRIM9, AVP, RPTOR, HNF4A, CYP3A4, CSF2RB, CREBBP, PTPRG, SLC1A6, EGF, BDKRB2, FOXP1, CTNND2, CNTN1, FOXO3, SYNJ1, MED12, CTSH, NR3C1, BCL9, MAD1L1, SHMT2, NR2F2, AMBRA1, YWHAH, SSTR4, NNMT, WNT2B, ABCB1, PICK1, ZNF300, PPP2R2C, CASP9, HLA-DQA1, PYY, PDPR, GLS2, DYNLT2B, SSTR5, EIF4H, AR, MC5R, PRRT2, ATP1A2, NTRK3, WFS1, RBFOX1, TACR1, MECP2, SLC2A2, KCNQ3, FADS2, SRD5A1, IGF1, NR1I2, CTLA4, MAP1A, ARHGAP35, GRID1, TRPC4AP, PPM1H, ARHGEF7, ASTN2, OPA1, GRM5, CA3, MAOB, PLCG1, CYTH4, SLC30A8, TGIF1, MCHR2, IMMP2L, ST8SIA2, KCNJ6, SLC18A2, RXRG, FBXO38, PPARGC1A, CHRM3, LSG1, TAP2, CHAT, NRG3, SLC6A9, FZD2, GLRA1, TRDN, FOXP2, ASIC2, RXRB, TOM1, ACE, ASTN1, DPY19L3, SLC6A11, IMPA2, KCNQ2, DBH, NFIL3, TRANK1, HLA-E, NLGN1, TCF7L1, FBXO45, RXRA, NOS1, UBE3A, HTR3B, ERBB3, CREB1, BDKRB1, CCKBR, ANKK1, SPR, PARD6B, DLG1, PIP4K2A, AGMAT, NPPB, CLDN16, RFC4, IFI44L, FABP3, HLA-DRB1, SLITRK6, DBI, HTR1B, DSCAM, DGKZ, CNTN2, DLG2, TCF7L2, ABI3BP, RELN, DPYSL2, CCL24, MB21D2, CSNK1D, CHRM4, TRH, NPY1R, TH, HSPA4, NOTCH3, NCOR2, LEP, CREM, LTA, PHOX2B, HOMER1, HLA-A, PON1, FXN, UGT2B10, IL23R, TRPM2, JAM3, NSUN4, NPY, ADCY9, TLR2, NGF, BABAM2, HSD3B2, FAAH, TBXT, GRIN3B, PER3, SLC1A2, PALB2, AKR1D1, KAT6B, LMO4, GRN, NR4A3, CFB, HTR2A, CDC25B, FYN, CENPC, MTNR1A, UGT1A4, TAC1, FABP7, NCBP2, CBLN2, CCKAR, DIRAS2, PLCD1, AUTS2, SORCS2, NLGN4X, SCG5, IFT27, TSPAN8, POMC, PPP1R1B, WNT2, JUP, CNTN6, TGOLN2, PLCXD3, LMAN2L, PDE10A, NEUROG1, ANK3, ZFAND6, P2RX7, CPN2, NRXN2, NEUROD4, SEZ6L, ANGPT1, S100B, PI4KA, UBL5, GCNT2, CACNG5, FEZ1, FADS1, OXT, AKAP13, OTX2, NPPA, NCAN, PLD1, SERPINA1, WHRN, GRIN3A, PSRC1, PTGER4, DDC, GPR88, CUX2, STK24, C2, B3GALT5, GABRR1, ADRA2C, AKT1, HTR2C, ALOX12, PLCB1, SLC6A13, MPPE1, RTN4R, NPR2, HES1, GABBR1, PTPRD, XBP1, SCT, GRIN2B, ST7, EREG, VAMP3, CHRNB1, GRIN2A, ZGPAT, STAC, AARD, DTNBP1, CNP, FAT1, TFRC, EGR4, RARA, FMN1, GPX3, KNG1, FBN1, ATP10A, HSPA5, GNB1L, S1PR1, NPY2R, LRRC7, ZDHHC19, GAL, TDRD9, PRSS35, SHBG, STIM1, ZNF804A, NRG2, MUC4, HOMER2, BRD1, NPR1, LEPR, RNF213, GRM3, SLC6A1, TPH2, KCNJ3, FTO, NOD2, GABRP, ADGRA3, CTSG, NR3C2, SLC17A6, TTN, CNTF, TAOK2, ERG, HMGCS2, MYO5B, HCRTR2, BDH1, PTPRN2, PRR5-ARHGAP8, IL1B, DGKH, ETNPPL, ADA, EGR1, GRIK4, CSNK2A1, ALDH2, SPTLC3, KCTD12, FIGNL1, UBE2H, TACR2, AVPR1B, EGR2, VAMP2, GRIK2, DMTF1, SLC17A7, CPO, MRLN, DMRT1, GABRQ, GSK3A, NPAS2, BMAL2, FOXQ1, MDK, TPH1, CHRM5, NDST3, HJV, DRD2, CRHR1, CCNC, GCH1, BCL2, HSD11B1, NDN, TUBA8, IGFBP7, GRIA1, NRG1, GAD2, MAPK1, ADRB2, GABRG1, LMLN, NOS1AP, NTS, ADRA1D, QDPR, SLC30A4, GADL1, MELTF, NRGN, CAPN6, POU3F2, SPAG16, CAMK1, CNR1, HSPA1L, CR1, VDR, KCNH7, ATP1A1, RAPGEF4, RORA, PTN, ITIH3, ADRA1A, VEGFA, SH3KBP1, TNF, TBX1, HTR3A, NPPC, DRD3, TCF4, CACNG2, APP, GDNF, NR4A1, NDUFV2, ZDHHC1, NTF4, PREB, ATF2, SLC6A2, GLRB, OPRM1, TMEM243, NRP1, KMO, INPP1, NBEA, CBS, PVALB, NDUFAB1, CYP3A43, GRIN2C, PPARD, ZDHHC8, PTPN22, PRLR, HOXA1, NR1D1, MTNR1B, SMG6, ADORA3, ATP2A2, DAO, PIK3C2A, CRIPT, CDKN2B, MTHFD1, SHANK3, PLCB4, RFX4, RORB, WDR53, ITPR2, GNL3, TFIP11, NFIA, MTR, DUSP6, GABBR2, FABP5, NR2E1, RETN, PRKCZ, CCDC50, HCRTR1, CREB3, MTRR, HTR4, SYN1, IL2, CDH12, PCNT, BTBD16, NTSR2, CHRNB2, ADORA2B, PLAA, NTRK1, OPRL1, TSBP1, NXN, GHRHR, BMAL1, MAOA, HMG20A, GRIK5, GRIA3, CSNK1E, L1CAM, RARG, GRM7, VIPR2, GRM1, PLCG2, NIPA1, KIF13A, PER2, VWA8, HTR1F, VIP, ALDH5A1, TRPA1, GRIA4, PRODH, HSD11B2, SST, ADORA2A, SCN8A, SSTR1, USP46, HTR7, MBP, PI4K2B, SCN7A, CORT, SLC6A5, CRY2, ZBBX, CFAP91, IFT54, GABRR2, DNMT1, TENT5A, BDNF, BCR, TIMELESS, FKBP5, ADAMTS16, SDK1, SLITRK2, ASAH1, GPC5, PKIA, KLK8, NCAM2, SLC25A12, COL21A1, GALR1, FZD9, PPP3CC, GABRE, PDE4D, SMCO1, COMT, HLA-C, IL2RB, GCLC, GRIN1, GHRH, CPVL, ZFAT, OS9, KCNN3, SLC2A3, GRIN2D, CASP3, ADRA2A, NR4A2, MAGI1, PCYT1A, PENK, NRAP, CCL2, LSAMP, GABRA3, GPRIN2, INHBA, DRD1, CHRM1, PNMT, CNTN3, FAM135A, ARHGEF5, IL10, SLC1A7, GRIK1, DLG3, LRRC15, TMEM44, ADCY2, ATF4, LAMP3, HTR6, NTSR1, UHMK1, DBP, VIPR1, CAMK2A, PAFAH1B1, ACTN2, CHRND, AVPR2, PSMD9, ATP13A4, GPX1, PDXK, NPTX2, PTPRO, DISC1
